Paper: PMC12248666
Source: Rummagene, which extracts columns of genes from supplementary tables. Genes are given as human symbols even where the study used another organism, and not in the table's order.

Column: animals-15-01889.nxml-Table_1-Target_Genes
Genes (10): SLC26A9, OSR1, SERPINB5, CAPN6, PIK3R6, FOS, SLC39A8, SCUBE2, CCN3, SYNJ2
